Paper: PMC7994562
Gene lists read by software from the paper's tables and supplementary files (Rummagene). Names were converted to human gene symbols, whatever the organism studied; row order is not kept.

Column: 42003_2021_1882_MOESM4_ESM.xlsx-Table_S2-Supplementary_Data_2_List_of_MS-MS-based_proteins_identified_in_RACGAP1_immune_precipitate_of_sMB-Rs
Caption: sMV-HD and -LD fractions displayed low or non-detectable levels of ALIX, TSG101, CD81 and CD8**2**  Supplementary Data 2
Genes (770): ACAT2 EPB41 PGAM1 PITPNB MTA2 VARS1 OSBP FLOT2 ATP6V1H ETF1 CHORDC1 PPME1 RPL27A DOCK9 AKR7A2 CKB ALDH16A1 KRT10 PTPN1 UCHL3 PACSIN2 AKR1C3 FKBP1A PCNA CPNE3 ARL1 HNRNPC DRG1 IDH2 CD9 CTNNB1 RPL8 EIF5 CAD ILK ALDH1B1 TUBA1A GSTP1 SEMA3A VAT1 ARCN1 KIF4A RPS3 PPFIBP1 KRT18 JAK1 KRT2 TSLIG3B COPG1 PRPSAP1 GDI2 ABR NIBAN2 FMNL2 ITGB4 YWHAE LMCD1 PPP1CC ATP5F1B ALB RAP2C DSC1 RARS1 PCSK9 TNIK EIF3C HNRNPU ETFA NME1 SND1 RHOA RAP1B PKP2 RPS5 MYO1D STRAP AK1 NOP58 MYO1C PSMA3 HCFC1 HSP90AA1 RAB5A NPM1 DDX17 RAB35 RPLP0 RAB7A KPNA6 PSMD1 KRT14 RPS18 HNRNPH1 SPTAN1 DSTN AARS1 KRT1 SLK GNA11 USP5 PLXNB2 KPRP PUF60 GNAS ST13 H2AJ HNRNPF DNAJA2 SLC3A2 ANXA7 RPS26 KIF14 COL18A1 ACOT2 UBR4 CHCHD3 HDAC2 ARPC2 IPO9 PRF1 NOP56 HADHA PFKP RAB8A PFKL TRIM25 PICALM ANXA5 MOB1A RPL36 H4C1 EIF2S1 ACSL3 PDCD10 TJP2 RPL18 RPS14 EEPD1 MTAP RPL23A CYFIP1 PYGL MARK2 EIF3L LDHA KRT17 RPS16 LASP1 GNPNAT1 GAPDH KRT5 HMGCS1 P4HB CUL1 PFN1 PKP3 SPR ARPC3 MCM4 RDX ATP5F1A HSP90AB1 CASK KRT80 LGALS1 LMNA SORD POF1B TECR HADHB RPL10A RPL19 PPP1CA ILF3 ACSL4 TARDBP EIF3B SERPINB6 ABCF1 HNRNPD CELF1 PSME3 NQO1 JUP CLIC1 PSMD2 PA2G4 CBR1 CCT4 HNRNPL ATIC PIP RPL35 PDIA6 SLC7A5 ACSS2 MYO6 FARSB ACTR1A NUDC ENO1 PPA1 PGAM5 PSMC5 RPS6 HNRNPA1 RPL14 SERPINB12 RNH1 RCC1 LMNB1 LCK UPF1 CAPZA2 ITGA6 YWHAQ RAB22A ANO1 TCP1 SCRIB RAB11B PRDX3 GNB2 RAB18 RPS25 AHNAK TKFC PSMD6 ARF6 VCL UBA6 IQGAP1 LDHB TTLL12 SYNCRIP NIPSNAP2 CCT6A EPB41L2 VDAC3 EEF1B2 CASP14 UGDH SRSF1 RPSA DNAJB1 SLC25A6 SEC13 PLS1 AKR1A1 RAB5B RPL6 OLA1 XPO1 BAIAP2 PGK1 CAPN1 RPS27A RTN4 LUC7L2 CCT8 DSP HSPA5 LARS1 EIF2S2 PTBP1 RAB2A NUMA1 PKM KRT4 PPP2CA RPL18A RPS2 PABPC1 LGALS3 PRPF19 ARF1 VIM SLC16A3 MYBBP1A EIF2A PPIB GNAI3 ALDH2 ACTL6A EDC4 MYH9 PSMD11 ARHGAP1 DSG1 SLC4A7 ACO2 RUVBL1 CFL1 RHOG USP9X AGRN PTPA CRYZ ARPC1B SRPRB VDAC1 RDH11 LCP1 MYO1B UBA1 MAP2K1 RPS11 ADK STXBP3 TUBB DCTN1 PRPF8 HBB DDX6 KRT78 AHCY SEPTIN9 PDHB PFKM NUCLEOLIN MGST3 EIF3D HSPD1 RPL3 AHSA1 EIF4E DYNC1LI1 TOP1 EPS8L2 MAP1B GSN RBMX NMT1 GART DCXR TUBA1C ACAT1 CTNNA1 KRT9 AP1S2 RPL9 AP2A2 BUB3 ABI1 CTTN MTCH2 WDR77 EIF6 IPO5 MYL12A ANXA1 EIF2S3 TKT TUBB4B VCP NNT ASNS ATP6V1A EEF1G PSMC6 GSR KARS1 KRT77 EIF4G1 RPS23 ELAVL1 MYO1E SRC GPC4 ACLY DIAPH1 MAP4 RPS17 PLCD3 DPYSL3 ACTN1 FEN1 PSMC3 ANXA3 RPS8 HPRT1 APOE PLEC RPS13 FMNL1 HNRNPH3 LTA4H MSN ATP2A2 MOV10 PLK1 PRDX5 WARS1 EZR YWHAZ ACTR3 ALDH7A1 YWHAG ANXA4 RPS20 TPP2 PAFAH1B1 LRPPRC TGM3 RALY EEF2 RPL10 PSME1 TXNIP IMPDH2 STK4 CAMK2D CKAP5 MCM5 DNM2 HNRNPM ADSL GGCT MTHFD1 SMU1 CDC42BPB HSP90B1 PRDX2 RTCB LMO7 RAB6A HNRNPA3 MACF1 DOCK7 AP1B1 CSN3 HSPH1 DNM1L RPL5 SFPQ TXN MEMO1 RECQL CORO1B SRSF2 FASN RAB14 RPA1 ACOT7 RPS15A CEMIP FERMT1 SGPL1 RACK1 MDH2 CTSD VPS35 RALB LRBA RIPOR1 RPL28 KRT8 SF3B3 FLOT1 NARS1 HUWE1 RCC2 APEX1 CUL3 CSN1S1 ARPC1A NACA DCD PLP2 AIP DERA FKBP4 KRT19 VPS26A YWHAH ESYT2 PDLIM5 LLGL2 CAND1 FLNA EPHA2 HSPA9 DDX39B DNAJC2 LONP1 RPL13 MYL6 DARS1 EIF3A AP2A1 FLNB CLUH CLTC TPI1 ATP5F1C ABHD14B CYP51A1 XRCC5 ALDOA NSUN2 PRDX1 NCKAP1 ILF2 CNN3 FH ESYT1 GPI SNRNP200 CMAS KRT13 PALD1 MAT2A PDXK COPA ABCE1 RPS7 DDX42 TUBB3 SSB FYN TUFM RPL15 ANXA2 GRK2 UFL1 DDX1 YARS1 KRT6B PACSIN3 CCT2 LRRC47 PSMD13 DDX21 GNA13 H1-5 RALA GNAI2 NOTUM CTPS2 NAMPT PHB1 FABP5 TAF15 BPNT1 EPHB2 EHD1 TOP2A GCN1 HNRNPUL1 DHX15 ANXA11 MYO18A RAB10 TIA1 HNRNPA2B1 VIL1 TUBA4A MISP SLC25A5 RAN RPS12 SSRP1 TUBB2A COPB2 LSR SNRPD2 ACO1 SUPT16H FLII MACROH2A1 COPB1 RPL7A PAICS EPRS1 DDX3X PAK2 RASA3 GLRX3 PHB2 EIF3M DKC1 CSE1L SRP68 RPL21 EPS8 RPS24 SLC2A1 HYOU1 GIPC1 RPS9 AIFM1 AP1G1 STXBP2 FDPS DHX9 OAT ARHGDIA MVP RPL32 PSME2 CACYBP ARF4 NES VASP TNS3 ALDH18A1 OXSR1 ATAD3A MCM6 PFAS ETFB MTOR KRT83 UGP2 GSTK1 ATP6V1D CDCP1 NAGK STK26 GFPT1 SNX9 USO1 RACGAP1 VDAC2 DBN1 SNRPB CAPN2 CS WDR1 KRAS PSMC2 RAC1 TJP1 ACTR2 PARVA CTNND1 NUP210 PSMC1 KRT16 PSMC4 SLC1A5 SEC31A NANS EEF1A1 PDHA1 EIF3F ECHDC1 U2AF1L4 GMDS PPP2R1A HIP1 PRDX6 SPTBN1 MYH10 API5 CDK1 HSPA8 LAP3 HK1 SHMT2 TGFBI PRKDC PPP6C PRKAR1A HSPA14 SNRPD3 PRMT1 SEC23B ROCK2 NPEPPS KRT6C TNC PYGB AP1M1 KIF23 COPS2 NOP2 HNRNPUL2 IMMT PGD TWF1 GANAB SF3B1 ATP1A1 HSPB1 KPNB1 HLA-B PCK2 RPL29 GOT2 PPP1R7 AFDN EIF5A HNRNPR SRM FARSA RPL24 CIT WDR82 EHD4 KHSRP DIP2B DYNC1H1 MATR3 INF2 IGF2BP1 DLAT TNPO1 MDH1 EWSR1 VAC14 RBBP4 PSMD12 NONO RAB5C UMPS STOML2 ARPC4 PRMT5 PCBP1 PPP2R5D CNP EIF4A1 DRG2 COPZ1 HSPG2 IPO7 PHYHIPL MYOF RRAS2 AVL9 PLEK2 CUL4A PAK1 EEF1D DBNL DYNC1LI2 DEK EIF3E ATP1B3 DDOST ATP6V1B2 CAB39 PDCD6IP RPL17 RUVBL2 RPS3A AP2M1 RPL12 CNOT1 SRSF7 PRPS2 TLN1 HSD17B10 XRCC6 ACTN4 ITPA HSPA4 ATXN10 CPNE1 PHGDH ACTB EIF4A3 CANX PDIA3 CDK2 DDX5 HLA-A PSMD8 RPL7

Column: 42003_2021_1882_MOESM10_ESM.xlsx-Table_S8-Unnamed_9
Caption: by Peterman et al.20. A total of 456 proteins were commonly identified (Supplementary Fig. 1**8**)  Supplementary Data 8
Genes (11): PPP2R1A HSD17B4 MAP2K3 MAP2K1 PAK1 RAP1B RALA PSMD12 MAP2K2 EEF1A1 CYFIP2

Column: 42003_2021_1882_MOESM10_ESM.xlsx-Table_S8-Unnamed_10
Caption: by Peterman et al.20. A total of 456 proteins were commonly identified (Supplementary Fig. 1**8**)  Supplementary Data 8
Genes (13): HSD17B12 PSMD12 GALE PPP2R5D FASN RAP1A PSMD11 CDK1 MAP2K2 YWHAE MAP2K1 PRKCA YWHAB

Column: 42003_2021_1882_MOESM10_ESM.xlsx-Table_S8-Unnamed_11
Caption: by Peterman et al.20. A total of 456 proteins were commonly identified (Supplementary Fig. 1**8**)  Supplementary Data 8
Genes (9): HSPB1 PSMD14 TLN1 PSMD11 CDK1 MAP2K1 YWHAB RAC1 RAP1A

Column: 42003_2021_1882_MOESM10_ESM.xlsx-Table_S8-Unnamed_12
Caption: by Peterman et al.20. A total of 456 proteins were commonly identified (Supplementary Fig. 1**8**)  Supplementary Data 8
Genes (7): PAK2 PSMD14 ACTB MAP2K2 TLN1 ACSL4 RPN2

Column: 42003_2021_1882_MOESM10_ESM.xlsx-Table_S8-Unnamed_13
Caption: by Peterman et al.20. A total of 456 proteins were commonly identified (Supplementary Fig. 1**8**)  Supplementary Data 8
Genes (5): RPN2 PSMD13 YWHAB PSMD8 IQGAP1

Column: 42003_2021_1882_MOESM10_ESM.xlsx-Table_S8-Unnamed_14
Caption: by Peterman et al.20. A total of 456 proteins were commonly identified (Supplementary Fig. 1**8**)  Supplementary Data 8
Genes (6): PHB1 ACSL4 PSMD6 PPP2R1A PSMD13 RPN1

Column: 42003_2021_1882_MOESM10_ESM.xlsx-Table_S8-Unnamed_15
Caption: by Peterman et al.20. A total of 456 proteins were commonly identified (Supplementary Fig. 1**8**)  Supplementary Data 8
Genes (6): IQGAP3 XPO1 YWHAB IQGAP1 HSPB1 PPP2R5D

Column: 42003_2021_1882_MOESM10_ESM.xlsx-Table_S8-Unnamed_16
Caption: by Peterman et al.20. A total of 456 proteins were commonly identified (Supplementary Fig. 1**8**)  Supplementary Data 8
Genes (6): PSMD7 PSMD8 RPN1 EIF3E TLN1 SND1

Column: 42003_2021_1882_MOESM10_ESM.xlsx-Table_S8-Unnamed_17
Caption: by Peterman et al.20. A total of 456 proteins were commonly identified (Supplementary Fig. 1**8**)  Supplementary Data 8
Genes (5): CDC42 IQGAP1 PSMD5 IQGAP3 ACTB

Column: 42003_2021_1882_MOESM10_ESM.xlsx-Table_S8-Unnamed_18
Caption: by Peterman et al.20. A total of 456 proteins were commonly identified (Supplementary Fig. 1**8**)  Supplementary Data 8
Genes (5): PHB1 RAP1B PAK1 PPP2R1A ACTB
